Source: Rummagene, which extracts columns of genes from supplementary tables. Genes are given as human symbols even where the study used another organism, and not in the table's order.

Genes (63): AGRN, ALDH1A1, ALDOA, ATF5, AVPR1A, BCAT1, BNIP3, BTG2, CALR, CDC20, CDK1, CDKN2A, CENPF, CKS2, COX6B1, COX8A, CRABP1, CYC1, DCN, DDX39A, ECHS1, ENO1, ENPP2, FADS2, FASN, FOS, GPI, H1-2, H2AX, H2AZ1, HDGF, HMGA1, HMGB3, HSD17B10, IDH2, IFI30, ILF2, JPT1, KPNA2, LMNB1, MIF, MYBL2, PGK1, PHGDH, PKM, PRDX1, S100A11, SHMT2, SLC25A5, SMC4, SPARCL1, SQLE, ST14, STMN1, TALDO1, TFF3, TFRC, TOP2A, TPI1, TROAP, UBE2C, UCP2, UQCRQ
Column: 12967_2026_8606_MOESM1_ESM.docx-4-Gene_name

Paper: PMC13656382
